Paper: PMC6209014
Source: Rummagene, which extracts columns of genes from supplementary tables. Genes are given as human symbols even where the study used another organism, and not in the table's order.

Column: 11936_2018_Article_698.nxml--Gene
Caption: 7, 8. A non-exclusive list of genes associated with LVNC is included in Table **1**  Genes associated with left ventricular noncompaction cardiomyopathyACTC1DTNALDB3LMNAMIB1MYBPC3MYH7PRDM16TAZ G4.5TNNI3TNNT2TPM1mtDNATTNDESDSPFKTNHCN4KCNQ1LAMP2NOTCH1PLNRYR2SCN5ACASQ2OBSCN
Genes (24): ACTC1 CASQ2 DES DSP DTNA FKTN HCN4 KCNQ1 LAMP2 LDB3 LMNA MIB1 MYBPC3 MYH7 NOTCH1 OBSCN PLN PRDM16 RYR2 SCN5A TNNI3 TNNT2 TPM1 TTN
